Paper: PMC5502740
Gene lists read by software from the paper's tables and supplementary files (Rummagene). Names were converted to human gene symbols, whatever the organism studied; row order is not kept.

Column: v1.xml-Table_3-Replication
Genes (6): TPRG1, RBM19, URI1, PRDM2, ENTREP2, LRRTM4
